Paper: PMC3928084
Source: Rummagene, which extracts columns of genes from supplementary tables. Genes are given as human symbols even where the study used another organism, and not in the table's order.

Column: 1476-4598-13-24-S2.xls-Table_1-Unnamed_11
Caption: After protein extraction from tumors (n = **2**)  Additional file 2: Table S1List of proteins identified by LC-MS/MS at a false discovery rate (FDR) of 1%. Protein abundance was calculated on the basis of the normalized spectral protein intensity (LFQ intensity) given by MaxQuant software  Click here for file
Genes (1990): KLHL41, MRPL28, EFEMP1, TIMM9, METAP2, FXR1, XIRP2, USP14, ME1, EIF2AK4, RPRD2, APEX1, PHF5A, USP15, PLPBP, CD9, EVPL, AARS1, MBNL1, CTNNA2, DCTN1, GATD3, S100A16, NUP155, MPI, KLHL40, NIBAN3, CRTAP, ANK2, CNOT1, TKT, TMOD4, PSMD13, HSPA9, LGALS7, MX1, UBAP2L, TGM2, RELA, NDUFA9, SF1, EMC1, GPX3, DLAT, GNL3, YWHAE, MTHFD1, ARHGAP1, GMPPA, PNN, SQSTM1, RTKN, CRABP1, PABPC1, EIF3K, NENF, HTRA2, TOMM70, ETHE1, GOT1, MYDGF, SDHA, ACTN2, GLRX, NELFE, XPO1, TFG, XRCC5, SLC25A3, SH3GL1, MYL3, PLOD2, KIF2A, GGH, FUBP1, U2AF2, PSMA6, ELAVL1, CPSF1, ATL3, CYC1, DYNC1H1, SOWAHC, SNRPD2, SSU72, DYNLL1, PYGB, DGKA, EIF4A1, DDOST, UBE2O, IGF2BP3, RPL23, PARP9, AP2B1, MYL11, PELO, XPO5, RPS29, OSTC, GAN, CD109, HCFC1, PRKAG1, PSMD1, THUMPD1, UGGT1, ZPR1, PLOD3, OGFR, PSMA4, GNAS, TLN2, SNRPF, PPIB, GON7, PCYT1A, CDA, AQR, CASQ2, UNC45B, LTA4H, RPL18A, PABPC4, MYO1C, PDP1, POLR1C, PLOD1, POLE3, PELP1, TRIM28, TBC1D15, MYH1, SMC2, RPL10, DDX5, SRP72, TARS1, VPS29, ABI1, UGDH, CYB5R1, CSRP2, MYL6B, CAB39, UFL1, SEC13, CLIC4, DIS3, RIN1, TJP1, S100A2, PGM5, COASY, DDX6, CTNNA1, LRRC47, DNAJB1, SF3A1, PDLIM7, SDF4, EIF4H, NRDC, OGDH, CDK1, POFUT1, POLDIP2, IPO5, PSMD12, FLII, PPP1CB, KPNA2, ADPRS, LAP3, SRRM2, EIF4G2, PRPF31, CDK2AP1, SLIRP, EPS8L2, GSTM5, PPP1R7, H3C1, DCPS, ZYX, BGN, PPP1R12A, TIMM50, AGTRAP, ACBD3, NOP2, SAE1, MAPRE1, ELOB, ATP2A3, GPS1, LPP, SMC1A, MYH7, AK4, EXOC5, MVB12A, PRCC, PPP6C, SRSF9, PSMB6, NDOR1, SF3B6, GYG1, AK2, COMMD9, SND1, SUCLA2, EEF1G, PLEKHA5, CDKN1A, RPA1, RTRAF, PPA2, NHERF1, EFTUD2, PMPCB, SEC23B, S100A6, SORD, AK1, SNF8, MPRIP, TJP2, AP1M1, KRT18, TMED5, COPS5, GLUL, SNX3, HMGA2, TRIM72, IL18, MPZ, TBCB, MAPK1, SCAMP3, NOC4L, NONO, CKAP5, PRPF19, RPS13, STAT1, DDX21, PTPA, ADH7, KTN1, FN1, RFK, TUBGCP2, ZC3HAV1, ETFB, OAS3, NDUFA12, DUSP23, HSBP1, ANXA11, IDH3B, U2SURP, MRPS18C, CSTF2, ECI2, HOOK3, SCAMP1, ENO3, CRAT, CUTA, STX7, TRAP1, GGCT, PRDX2, GPI, RCC1, MSRB3, ATP5MK, TSN, CLIC3, ISOC2, DDX42, SACK1H, TIPRL, NDUFS2, DBI, BANF1, CYFIP1, SELENOF, RPA3, TMSB4X, TIMM10, PFDN5, AKR1B1, THBS4, HMGCS1, DIABLO, PCCB, CWC15, TNNC2, ATP6V1C1, GATM, COL6A3, AP3B1, ACTR2, LDHB, PRPF4, NFU1, PEA15, NUDT21, LPL, CLINT1, HSPE1, USP7, ARFGAP1, TUBB3, BCKDHA, GCSH, OTUB1, DNAJC7, NUDCD2, DNM1L, MYL6, SSRP1, MYLK, ACAA2, TOM1L2, MYD88, IFIT3, CSNK2B, ARFIP2, PPP2R1A, THRAP3, LANCL2, GRPEL1, PPIG, MYBPH, ABCF1, SPATS2L, PRKAR1A, ARPC5, HSPA4L, HNRNPUL1, FEN1, DPYSL2, ACAT2, CARS1, RNH1, SEC31A, ABLIM1, RRM2, CAPN2, GLO1, CFL2, ESRP1, GPKOW, YWHAZ, ZNHIT2, TRIP6, XPNPEP1, RAE1, YKT6, TSFM, ACADM, FKBP4, DLD, RPS10, HDAC1, MRPS18B, ACADL, UBE2I, NCKAP1, RPS11, IDH3A, AK3, ASH2L, BZW1, MRPS17, MYOF, LRRFIP1, WDR36, RBM15, TXLNA, MYO18A, ZCCHC8, MYOZ1, NDUFAF2, RPL38, SMIM20, SLC7A5, KATNB1, RBP1, AKT1S1, NUP85, KPNA4, PPP5C, SEC24A, HADHB, NANS, LRP1, MYL1, DIP2B, PCBP1, NSFL1C, BAG3, PRPF8, EIF3B, DTX3L, ADSL, CTSC, EPN3, ACSS1, SEC23IP, MRPL13, ATP2A2, RAB5C, BCAS2, NHP2, ATP6V0D1, NEDD4, SMARCC2, ZMYND8, PRPSAP2, MTREX, SLC3A2, ASNS, MB, PGM3, EPS15, EWSR1, EIF3J, FARSA, SERPINB1, ABHD14B, RRBP1, MYBL1, PPP4R1, BASP1, ILF2, PDHB, PSME2, GLRX5, CGN, PUF60, ROMO1, HK1, NNT, KARS1, CAPNS1, EHD2, NRBP1, ACO2, CDC42BPB, S100A10, EPRS1, PTGES3, UAP1, TINAGL1, SNTA1, TCOF1, ATP5F1B, RUVBL1, PRDX5, NADK2, GNAI3, IDH1, DAZAP1, CPNE3, CA2, UBE2Z, RNF114, TUBB, RPL36, MATR3, NT5DC1, PDLIM1, POF1B, SF3B3, TGM3, DNAH17, LSM5, HMGB2, ERH, HGS, PSMG1, CRYAB, BCL2L13, SETD3, POSTN, UBQLN1, CCT4, EIF2S1, CORO1A, SELENBP1, DLGAP4, RPL24, CAND2, TPPP, NTMT1, SERPINB4, SVIL, CTNNB1, MTHFD1L, AIP, HK2, BAX, IFI16, GART, GTF2A1, DMD, OLA1, PSMB4, PFKL, PPP6R3, PSMA5, SCNN1D, MMUT, MCTS1, FUBP3, PIR, CRNKL1, ANK3, PLCG1, CNOT7, ATP6V1A, GSS, RPL28, PPIF, CEP135, PPP2R5E, SGTA, PRMT5, COPG1, RPL13, ACTR1A, TTN, NDUFA2, PTRH2, CTPS1, UCHL3, VPS28, SPR, DES, PXN, PPIE, TNFAIP8, MIX23, IARS2, GFM1, EXOC4, ARL6IP4, DCXR, SBNO2, PHB1, FUS, SOHLH2, HNRNPA2B1, OAS1, HEXB, VTA1, MYH9, P3H1, ANP32A, FNTA, PRKAR2A, SLC25A5, DNAJC3, ALDH9A1, ALYREF, MPP1, FLNB, EIF4G1, SNRPD1, MYH13, NIPSNAP2, ADD1, EHD4, OAS2, SYNGR2, TCEA1, NT5C3A, IER3IP1, NUDT2, SYNE2, EIF4A2, RPS3, PPP2R5A, BLVRA, ASCC3, CYB5A, GALE, FHL1, MAT2A, TPD52L2, MVP, ESYT1, MYH2, USP10, SERPINB13, ACOT7, MYL9, S100A9, RPS23, PHF8, DLST, MTPN, ACTL6A, BAG2, FAHD1, HMGCL, IMPDH2, RPLP2, NOL6, TCERG1, CUL4B, PSPC1, TUBA8, DNAJB11, IGF2BP2, VCPIP1, PPM1G, SUPT5H, RPS8, WDR1, NCCRP1, EEA1, NID1, TPPP3, PDK1, RPL18, GID8, HSP90AB1, DDX60, PC, ALDH5A1, MTX2, CBFB, ELOC, VIM, DDX17, DDI2, MDH1, TOMM22, NUTF2, CLIP2, AHCY, GBP6, SH3BGRL3, SYNM, HNRNPD, F2, EIF3A, ATXN7L3B, DNAJC13, COL3A1, CCT2, ETFA, APOE, ABCF3, VPS35, TALDO1, TPR, CUL4A, CAVIN1, RNF8, ARPC5L, UTRN, CALML3, RAD23B, ATP5PD, PPP1R13L, FKBP9, CD59, OAT, SAMHD1, DSE, LAMA2, CES2, ISG15, LGALS3, MBP, ACADS, RPN2, AIMP2, GSR, CTSB, RAD21, EIF2S2, SPRYD4, LONP1, SCOC, MYOM2, CD44, LIMA1, MMP2, GSTA4, FGFBP1, SARNP, ZNF622, RPS16, POLR2B, BLVRB, GALNT2, HSPB1, CSRP1, RBX1, TMEM109, TWF2, CKAP4, RALY, DHX9, UFD1, UQCRQ, PSMC5, ACTBL2, TPM1, RPL27, KHDRBS1, CCDC88C, PSMD2, RPL29, AFAP1L2, HAT1, PRELP, UBA1, TUBA1A, ECHDC1, SRI, H4C1, HSPA4, SH3GLB1, CAPRIN1, COQ9, SLC26A4, RRS1, CMAS, TIMM13, PLIN3, CS, RPS15, PRDX4, UQCRH, PSMD5, GDI1, PPP1R10, VAMP8, ANXA3, NASP, RBBP4, SF3A3, POLR2C, ADA, MRPS30, PPP2R2A, SUB1, WRNIP1, RBM39, SUPT6H, PDS5A, PFN2, SLC25A4, LYPLA1, ACOX1, GNPNAT1, DDB1, HUWE1, GPX1, CAT, HNRNPH2, MRPL38, SNRPC, PGM2, TNS4, TNS1, PSMC3, PGK2, GSTO1, RPS12, CORO1B, CNOT12, UQCRC1, HNRNPU, HADH, SKP1, RRP8, ACAD9, HSPB8, YWHAG, RAB10, PSMA3, OTUD7B, ANXA7, IDH3G, OSBP, TAGLN, ACTR1B, PSMB1, RARS1, SEC23A, CCDC22, SUCLG2, LETM1, HSD17B4, FKBP3, RPRD1B, CENPV, CAP1, SHC1, WASF1, ESD, ISOC1, SLC1A5, VAPA, MYH10, EIF2AK2, VPS39, PPP1R3A, EIF3E, XPOT, STAU1, CSE1L, CLIP1, PPIC, CAPN1, BUB3, PKP2, ALDOA, CA9, APRT, CBX1, NELFB, ATP1A2, IFIT1, MYH14, ANXA4, CNOT3, RPA2, IARS1, CALU, PSME3IP1, MAP7D1, KIZ, NHLRC2, ATP5PB, AP2A1, TCAF2, TCP1, EBNA1BP2, SMARCE1, MCM3, ENO1, PYCARD, LGALSL, OGA, SLC25A6, MAP2K3, TACC2, DYNLL2, NEFL, YWHAH, SRSF3, RAB18, CRIP2, AGO2, RPS7, RPS28, NUP62, REXO2, NARS1, DBNL, RPS9, ALDH4A1, SPRR1A, UBA2, PITRM1, MRPL41, TSPAN14, EIF5B, BZW2, ZNF577, UBE2L6, CDC5L, IPO9, ALDH16A1, ATXN10, NDUFS8, HIGD1A, TTLL12, UBAP2, HLA-A, SEC16A, RPS24, P4HA1, CRABP2, RPL31, COPS4, HNRNPA3, RPL17, CCAR1, ASPN, ADSS2, MAPK1IP1L, UBE2K, RPL7A, ARPC3, SSB, LGALS3BP, MRPS35, NAGK, NNMT, CLTC, RPL11, CCDC6, VDAC1, EIF3D, RACK1, STATH, ADNP, ARF4, LRRC59, CTSZ, NUP54, NOL3, ILF3, RNPS1, IQGAP1, NAXE, NOP58, GOT2, NPLOC4, CELF1, DDX1, FIS1, PCNA, FBL, GOLPH3, WDR82, LRPPRC, AGK, PPME1, FAM120A, OCIAD1, LAMB3, COL6A1, DYNC1I2, PDCD4, PSMD9, ADSS1, SPTBN2, SRM, TRIP11, IFIH1, COL12A1, STOML2, ANP32E, ASS1, ARPC1A, DCTN2, ATP5F1C, HDHD2, NDUFAB1, HSD17B10, CRYZ, GPX5, NUMA1, ACAD8, APOO, SHMT2, OPLAH, PGM1, TRIM25, RO60, GMPPB, HNRNPM, ITGA6, ATP6V1E1, TNC, NIT2, KPNB1, CDV3, ACTB, ANP32B, COX6B1, PCMT1, RANBP3, VPS33A, SH3BP1, ATP1A1, GALK1, DKC1, G3BP1, SBSN, CHORDC1, PSMD7, ANXA6, EMC2, RPS21, APPL1, COQ6, PSMA2, TPM2, TXNDC5, RAB7A, CCAR2, AFDN, EIF4B, POLR2H, GMPR, PDIA3, ARL6IP5, HSPD1, ACTG1, BCCIP, BICD2, ALDOC, CCT7, TPI1, DNAJA1, RPS15A, ATG4B, BLOC1S2, PAPSS1, CUL3, EIF4E, PSME3, MYO1B, ANKRD2, SDC1, YWHAQ, RCN2, GPD2, STAC3, DDX3X, PTPN23, SEPTIN11, HPX, NDUFA11, PDCD6IP, NDRG1, TMPRSS7, SSBP1, INTS3, RPL3, S100A8, HNRNPH1, PSME1, CTSD, DPP3, LSM2, MRPL21, EPN1, FABP3, LEMD2, LTBP4, CLTA, VCP, HDLBP, TCHH, SAMD9, VPS37B, CKMT2, ATP2A1, MTAP, COL7A1, VPS4B, RBM8A, PFN1, SRP9, TF, TTC1, MON2, FSCN1, STMN1, TUBAL3, BIN1, PTPRC, CCDC47, SF3B4, ERP44, CCT8, SNTB2, SMCO2, CNPY2, EEF1A2, OXCT1, MRPL37, PPP1R14B, MRPL39, GYS1, MCCC2, EIF2B2, EDC4, STRAP, SERPINB5, MCM4, CAPZA2, NXN, RAB2A, PPT1, TNPO3, UBA3, MTA2, PRDX6, FUCA1, HYOU1, PGLS, COPE, FKBP10, FABP5, EIF3I, TOM1, PSMC4, HNRNPK, AIMP1, CTTN, GPD1, MCM2, BCAM, GRHPR, ASPDH, ARPC1B, MAD2L1, MARCKSL1, TRIM55, LASP1, RCC2, GRN, SRRT, AGRN, PLCL1, GSK3B, DCTN4, RANGAP1, YBX3, CBX3, PDCD5, TRIM21, USP9X, CRKL, GM2A, CAND1, NDUFS1, RSL1D1, ME3, PDCD6, PTGES2, KCTD12, DBN1, NSF, MYOM1, RAB14, LUC7L3, CORO1C, PACSIN3, RBM3, MYH8, LMNB1, NAPRT, ACAA1, GTPBP4, RABGAP1, NSUN2, OSGEP, PTBP1, PIP4K2B, SNX6, FIP1L1, OXSR1, PPP4C, CUL5, JUP, LAMC2, HARS1, GSDMD, PLEKHG3, TMPO, HSPG2, PRKDC, PDHX, SUMF2, COPS3, ILK, MYBBP1A, PFDN2, PARP14, HSPA8, COPS8, TNNI2, DSP, VARS1, RPL8, HDGF, ACADVL, SLC2A1, JPT1, EPS15L1, PEF1, LMO7, HPRT1, NMT1, FLNC, PDHA1, GOLGA2, KRT6B, TGFBI, PRXL2A, MYL4, USO1, UROD, PLCB3, TAF10, NPM1, CP, DBT, NDUFV2, STK3, CSNK2A1, SNU13, CALD1, LDB3, PDAP1, SHMT1, CHMP5, SRRM1, SYNCRIP, SPANXB1, LMOD3, RANBP1, EZR, BICD1, IMMT, PYM1, LAD1, EEF1E1, DRG1, PSMD8, CKB, UBXN1, UQCRC2, PPP1CA, CCT5, GNPDA1, NUP43, STAG2, PGD, AGPS, SF3B1, SAFB2, GRWD1, MRPL10, MESD, UCHL5, COBLL1, S100A11, SREK1, SRSF6, DAP3, RPS3A, USP47, TES, SERPINB3, C12orf57, CSNK2A2, SEC24B, SET, PGK1, EIF3H, PYCR2, FBN1, XRCC6, PSMD6, MYCBP, EEF1B2, DHX15, GGA1, DYNLT1, SUPT16H, NME1, RRM1, F11R, FHL2, UBE2H, SLC25A12, HADHA, COQ3, GNB1, S100A14, UBE2L3, TAX1BP3, AKR1C3, LARS1, VDAC2, HSPBP1, SNRPA1, ATXN2L, GBA1, COPG2, GSTP1, MRPL4, SMCHD1, LYPD3, GRB2, CEBPB, ENSA, SF3B5, SPTLC2, AQP1, PAFAH1B1, NUDC, TATDN1, SCRN1, GPD1L, TRMT6, FARSB, RNMT, SOD2, ACP1, PEPD, EIF1, SSR4, PRDX1, ARF5, OPA1, ENAH, CAMK2B, PRPSAP1, EIF5, GAPDH, ARHGDIB, IDE, UBA6, NUDCD3, GANAB, DNM2, NID2, SNRPD3, MYH3, CYCS, SNRNP200, PSMB2, CNDP2, RDX, CIAO1, CFL1, H1-4, GLOD4, SCFD1, ARPC2, TAGLN2, NXF1, CSDE1, MT-CO2, ENO2, ETF1, COX7A2, AP1B1, PPIL1, SPTAN1, CAVIN3, SEC24C, AKR1A1, HMGB3, MAPK14, APP, SRSF1, GORASP2, TMED2, TNXB, RGS10, CCT6A, VPS26A, ALDH18A1, RPS19, LAMTOR5, ATAD3A, LAMB1, PDK2, ACAT1, WDFY4, NUP107, SCP2, DPYSL3, SLC35B2, RBBP7, MACROH2A1, PKIA, GFUS, COPZ1, ALDH6A1, TACSTD2, CSTF1, COMMD1, SYNPO2, DSG1, PSAP, ALDH2, PARVA, RANBP2, KPNA6, POLR2E, LSM3, NUCB2, HNRNPDL, EIF3F, CANX, RPLP1, CACYBP, HMOX1, ERO1A, DST, ZNF207, SRL, CRTAC1, PLS3, HNRNPF, IFIT2, BCAR1, SPTBN1, COPA, RPL6, ARF6, COPS7A, C1QBP, MT4, EEF1D, HSP90B1, SERPINH1, RPS5, ACIN1, VAT1, TAF15, EGFR, PML, SCYL2, ARL1, ACSL1, PSMB7, FTO, ASPSCR1, IPO7, TYMP, PGAM1, MYO6, GAA, UNC45A, SH3BGRL, SLC25A1, PKP1, FERMT2, PTPN11, RPL12, VBP1, RNPEP, DDX27, EPPK1, TANC2, TIMM8A, ETFDH, ADGRL2, RAB21, ADRM1, GBE1, APEH, RHOG, MSN, GALT, UQCRB, CLTB, ITGB4, SLK, HDGFL2, HS1BP3, APOBEC2, TRA2A, H3C15, CSRP3, COMMD3, NUBP2, B2M, STAT3, TOMM7, COPB1, ADAR, EIF4EBP2, CASP6, NAPA, CDC37, NACA, YWHAB, DUSP3, ACTN1, PSMD3, HDAC2, XRN2, PRPF40A, PREP, THOP1, ATP5F1A, FH, FHL3, HINT2, PICALM, RPL35A, GTF2I, PPP1R18, MT1F, MMS19, NAP1L1, PRDX3, DSTN, S100A7, RPS18, HNRNPA0, ASAP2, EFHD2, OBSCN, SEC22B, DAB2, ATP5PO, AP2M1, TMOD3, NUCLEOLIN, MGST3, KRTDAP, BLMH, STRN3, NUDT5, GNAI2, COPS2, PAIP1, COX5A, EIF4A3, AHNAK, SPTB, PABPN1, CCT3, CKM, PRP4K, HSPB6, RTN4, PSMD14, RTN4IP1, KYNU, IFIT5, AGL, PURB, PPA1, SULT1C2, CSTF3, CLIC1, CROCC, DIAPH1, SFN, KPNA3, PARP1, ARCN1, UBE2E1, YARS2, DSC3, S100P, BCLAF1, LAMP1, HSPH1, SORBS1, RPL10A, PYGM, RPS6, CPT2, LMCD1, HSPB2, UBXN7, CYRIB, ZNF696, CDC42, NOLC1, TUBB4B, EXOC7, SART3, NDUFS6, ADH5, ECHS1, BAIAP2, NIBAN2, TUBA4A, MCRIP1, RPL22, DHRS7, GDI2, GFPT1, PHB2, CRIP1, RPL23A, API5, RIGI, NUP93, CAPG, PPL, WIZ, NAT10, COL14A1, FGB, PAWR, ESRP2, HSPA5, HIBADH, FGG, ARL3, MCM7, RCN3, RPL15, CDH1, GMPR2, DUT, DNAAF5, SEC14L3, MPST, PDXK, RER1, TMEM167A, RPS14, NDUFA10, PYGL, MAPKBP1, PDIA6, DNAH8, CBR1, MSI2, TPT1, EHD1, COX5B, LAMA4, MT2A, GCLM, CMYA5, DNPEP, RPS20, IVL, TXNL1, TPP1, RECQL, IRF6, ACLY, NUP160, RPL5, VPS53, VSNL1, ABCE1, LYPLA2, NCBP1, PRKCSH, DSG3, PRPH, ACTR3, G6PD, TNNT3, CRK, NUP35, SMC3, NCAPG, YARS1, MYBPC1, SON, RSU1, APOBEC3G, UQCR11, FYCO1, PDLIM3, CSTB, RAD23A, MEAK7, PTPN6, CASQ1, PTGR1, HSP90AA1, PDLIM5, SPRR1B, YAP1, NEB, CPNE1, SMYD1, EIF6, COL6A2, PSMC1, TPM4, LGMN, GLS, BTF3, RBM10, TBC1D4, TXNDC17, TPM3, TRAPPC3, MRPL44, EXOC2, SMARCC1, PURA, EIF3M, PEBP1, RTCB, SNX12, ECH1, FAU, CISD1, PTMA, RPS27, DYNC1LI1, DEK, MCM6, ALDH7A1, BPNT1, WDR12, PSMA1, NDRG2, STAT2, GSPT2, CALR, LARP4B, SMU1, OGT, MARCKS, RAP1GDS1, CACNB1, CAD, PLAA, SRP19, GBF1, SH3BGRL2, TUFM, PSMC6, UBA5, NPC2, MACF1, TRMT61A, VPS25, ERP29, DNAJA2, PSMC2, PFKM, MIF, HNRNPR, MAGEA10, DR1, STIP1, GMPS, SF3B2, RPL19, UPF1, IDH2, RPS2, DDX3Y, FDXR, TKFC, RPS25, PA2G4, MRPS22, MYH4, GSTK1, PMVK, WDHD1, TIGAR, TXN, EEF2, GOLGA3, SNRNP70, KATNAL2, DECR1, IPO4, AP2A2, GLRX3, HNRNPAB, SRPRB, SEPTIN7, IGSF5, FASTKD4, RAB1A, EXOC8, COMT, PDCD10, FBP2, AHSA1, MYOM3, IMPA1, HSPA2, PBDC1, PARP10, SERPINB6, NDUFS3, SNRPE, AP1G1, PCNP, STAM, UBQLN2, LGALS1, ITGAV, MYOT, KIF5B, WASF2, UBE2N, TLN1, SEPTIN9, C1orf116, CD2AP, MRPS25, RFC3, DNAJC8, CAST, PRMT1, CTSA, FMOD, SMARCAD1, PAICS, ANXA5, LAMB2, USP5, TCEAL4, PKN2, HMGN3, TNPO1, COPS7B, VDAC3, SOD1, RPL30, LDHA, KHSRP, P4HB, SYNPO2L, SERPINA3, MDH2, CMPK1, CPSF6, MBD2, CNN2, EIF2A, PFKP, PAFAH1B2, TWF1, SYMPK, DPT, SEPHS1, RFC4, UGP2, ALAD, DNAJC2, POLR2A, PPIA, SNX4, TARDBP, SERPINF2, IGF2BP1, AP3D1, PLEC, RPN1, MYO1D, PARK7, FLNA, AATF, IFI35, SERBP1, GOLGA5, HINT1, COXFA4, PSMD10, PKP3, PDLIM4, SDHB, PKM, CNN3, DDX46, HSD17B8, DENR, RPL7, RPL21, RPL27A, CNBP, ATP5PF, RPS4X, COPB2, SRSF2, COL1A1, OGN, DCUN1D1, P4HA2, SRP68, LCP1, RPL32, MSH2, RPL9, TIMM44, CAPZB, SLC25A11, EIF2B1, ITPA, PDK4, MYH11, CTNND1, PCYOX1, WARS1, NT5C2, CAPZA1, ANXA1, SART1, SRP54, NUCB1, PAFAH1B3, RPL4, NEFM, MAPRE2, PSMD11, TRIM29, PSMB3, ATIC, MAP2K4, MYOG, NLN, FASN, UFM1, GIGYF2, SLC25A13, SRSF7, CDH13, ACTN4, DSG2, AHNAK2, OSTF1, SORBS3, ARHGDIA, DYNC1LI2, MSH6, PSMB5, LAMC1, PNP, ZC3H4, RAN, ZNF326, PCBP2, NUP205, NAE1, CHMP4B, UBE4B, LMNB2, NPEPPS, HAGH, PSMD4, YBX1, LUC7L2, ACTN3, G3BP2, HIP1R, PDIA4, CSNK1A1, TMCO1, TUBB6, HNRNPL, PHGDH, MYG1, SNW1, PCCA, IFNGR2, DNAJB4, TIAL1, HNRNPH3, MRPS9, UBE2M, NDUFV1, NPM3, ABRACL, SUCLG1, TMSB10, VCL, GET3, FTSJ3, GNG12, LAMA3, LMNA, QDPR, FERMT1, GCN1, SFPQ, PALLD, CHTOP, DDAH2, NUP214, MAP4, MAN2A2, FABP4, RUVBL2, AP1S1, BABAM2

Column: 1476-4598-13-24-S3.xls-Table_2-Unnamed_14
Caption: analysis between all of the individual replicates resulted in R values of at least 0.9**3**  Additional file 3: Table S2List of proteins identified by LC-MS/MS with LFQ intensity converted into Log2. Significantly expressed proteins given by Student’s t-test (p < 0.05) are shown by “+” label in t-test Significant column  Click here for file
Genes (1991): GNPNAT1, PPIL1, PMPCB, LAMB1, STAG2, SLC25A4, SUPT16H, SART3, FBL, RBM3, GPD1L, RPS5, MTHFD1, TRAPPC3, PARK7, ATXN7L3B, CRIP2, FLNB, POLE3, RPN2, UBA3, CTSB, KCTD12, TMSB4X, SREK1, TCEAL4, MT-CO2, CAPZA2, CLIC3, SKP1, LDB3, FABP5, SEC23A, RANGAP1, PDCD6, ARL1, TGFBI, JPT1, NRBP1, HTRA2, PSMC4, RPL32, SH3GL1, ACTL6A, DNM1L, API5, SBNO2, NUP85, ADSL, MIF, RPLP2, USP5, PPM1G, UBE2E1, RPL23A, ZMYND8, FYCO1, ADH7, ACAD9, GSTA4, CA2, MYOZ1, FH, ETFA, MYOM2, RPL31, TRAP1, PTGES3, TFG, AKT1S1, CYFIP1, SNRPA1, ME3, TNNT3, CCT6A, CES2, SH3BGRL, TJP2, SLIRP, AHNAK, TMOD3, MRPS30, STRN3, DCUN1D1, RPS27, ELOB, ADSS2, EIF2A, SQSTM1, AP1B1, NPM1, SAE1, CYRIB, CAB39, SYMPK, AGRN, AK3, FSCN1, MAP7D1, ADPRS, EEF1G, HINT2, PLCL1, RHOG, DDX6, ACSL1, CHTOP, EPN1, CHMP5, ADD1, PDCD6IP, AHCY, MAP4, ACTB, HDGFL2, DNAJC3, COQ6, DES, COPS7B, TRIM72, ERO1A, RAN, PALLD, GAA, NUP160, IGF2BP2, GYS1, ATP6V0D1, STMN1, MSI2, PRMT1, UNC45B, CKM, NAP1L1, ANXA6, TIMM8A, RPRD2, EDC4, NID1, PFDN5, RPL7, CLIP1, ATP2A2, EIF3D, RPS21, DYNLL2, MPP1, DAZAP1, UBXN7, SNTB2, CIAO1, GCSH, TPPP, MCM7, RPL35A, ALDH6A1, PPP6C, FLNC, ACTA1, PSMD8, GSPT2, CAPZB, NUDT5, ATP6V1A, LAP3, EIF3A, RPL21, HSPB6, EIF3J, SERPINA3, GBP6, SLK, TPM4, PABPC4, HSPBP1, PLS3, KPNA3, MAGEA10, RRBP1, PDIA4, LGMN, GSS, BZW1, ETFDH, XPOT, LRRFIP1, COX7A2, ACAA2, COASY, UTRN, GGA1, RPS12, NOL6, UFM1, RPL17, PKIA, SNRNP70, UBQLN1, SERPINB6, NRDC, BCCIP, NELFB, SHMT2, CCDC6, RSU1, DIAPH1, MYCBP, HARS1, SUCLG2, PRDX5, SF3B3, SMC2, ARPC1A, ADAR, ME1, TWF1, PBDC1, CROCC, C1orf116, COL6A1, HDAC1, ACTG1, GLS, USP47, MAP2K4, SMCHD1, TF, U2SURP, DLGAP4, DHRS7, LIMA1, ALDH7A1, PKP1, GATD3, GBA1, DDX1, ATP6V1E1, MRPS9, EXOC4, RBP1, CD109, ACADL, HSP90B1, SLC25A12, UCHL5, NT5C2, SRSF7, PHB2, RAD21, PAFAH1B1, CMAS, RCN2, RAD23B, TUBGCP2, ESD, CHORDC1, XIRP2, RNF114, PTBP1, AP1G1, VAPA, UBA6, GCN1, DNAJC7, GNAI3, LSM5, ACO2, RTN4IP1, MT4, MTREX, STATH, MYL3, CENPV, TPPP3, PIR, ACSS1, ACADS, GET3, DNAJC13, ACTR1B, PAFAH1B2, GOLPH3, LSM3, CALML3, SYNPO2L, RPL28, MBNL1, UBE2O, GRPEL1, LMNA, CPNE3, PARP10, OPA1, YBX1, DGKA, PSMD6, VSNL1, PPP5C, LMO7, SDF4, RPA2, VDAC2, PRPH, CRAT, MT1F, RPS9, PLIN3, EEA1, AP2A2, ALDH9A1, VTA1, MYL11, SCNN1D, PFKM, TUBB6, MVB12A, HYOU1, NDUFA12, TIMM50, PDHX, HSD17B8, PDLIM5, RNPEP, DUSP23, DNAJA1, RPS18, MYOF, MAPK1, SF1, FGB, CCDC47, SYNPO2, CSRP1, AP2B1, ARF4, SEPTIN9, EMC2, SMARCE1, NIPSNAP2, C12orf57, OLA1, FUS, PHGDH, MTA2, NXN, BZW2, MDH2, ALDH5A1, SUPT5H, PGM1, TNS1, RANBP1, COL6A2, SLC3A2, RARS1, UGP2, TMCO1, POLR2C, CDV3, ILF3, PIP4K2B, PSMC1, HLA-A, GOLGA3, XRCC5, SEC23IP, ERH, CKB, NONO, C1QBP, GIGYF2, SET, S100A11, LCP1, PLAA, RPS3A, AP2A1, IFIT3, ZNF207, GSTP1, HNRNPF, ANXA11, CPNE1, P4HA1, IGF2BP1, PSMD14, OSBP, PRDX6, SFPQ, PUF60, MRPS25, EEF1A2, COMMD3, COXFA4, TPR, MYL4, NUMA1, CFL1, NUBP2, RANBP2, CGN, ATP6V1C1, EPN3, MARCKSL1, MRPL21, NUP155, S100A7, DBNL, HSPB8, RPS6, HAGH, TNPO1, TXN, MRPS18B, EIF3K, NAPRT, NDUFAB1, CSNK2B, YWHAE, GRB2, G3BP1, NDUFA10, EIF4B, PSME2, MYL1, WIZ, TGM2, FARSA, BAG2, RRP8, PPME1, GPS1, PSME3, COPG1, PSMD9, SERPINF2, FMOD, ABHD14B, RALY, H4C1, ARL3, MAPRE1, RPL30, SOD2, DDX3X, P4HB, TRIM55, THBS4, JUP, PCYOX1, HSPH1, RBBP7, USP7, CAPRIN1, RTCB, MYH10, PRKAR1A, ARFIP2, CAVIN3, KTN1, SRP54, RPL9, CSTF2, FBP2, DEK, SH3BP1, PSMG1, PSMD3, HSPB2, RPN1, TRMT6, MYL6B, RAB14, RNF8, CP, NPC2, ANP32B, ANK2, POLR2H, LAMA3, PPIE, UROD, LUC7L3, RTKN, PDK2, CNN2, LAD1, EPRS1, MESD, RPL13, DIABLO, MSRB3, IARS1, PKM, PHB1, CD44, NUTF2, CNOT7, COPG2, SLC2A1, PEBP1, CORO1C, TAX1BP3, DIS3, CNOT12, COPS8, PSMD4, RPS16, COL7A1, SYNM, ACTR3, KPNA4, MYH13, AQR, GGCT, DAP3, UQCRH, PRPF19, CISD1, LAMC1, PRPF31, PSMB2, HMOX1, AK4, PSME1, CORO1A, SERBP1, VARS1, S100A16, ADGRL2, DDAH2, TATDN1, DDX5, EIF3H, HADHA, FXR1, ABRACL, NDOR1, ABCF3, CSE1L, SETD3, NDUFV2, NSUN2, WDHD1, CCAR2, POLR2E, SEC24C, PNP, PA2G4, SEC31A, DUSP3, HSPA4L, GPI, BCL2L13, SORBS3, CUL3, ACAA1, PYGL, MYH4, PYCR2, PGAM1, PFN1, DNAJB4, AGPS, MCTS1, TCHH, VIM, LSM2, DLAT, RUVBL1, PSMB3, GALT, PRDX3, HINT1, TCAF2, PDS5A, TOM1, COX5B, PSMA3, UFL1, SF3B4, ARHGDIA, GPX5, SPR, TRIM29, STAT3, CEP135, CDC5L, HGS, MMUT, PSMC5, ALDOC, COMMD1, NUP214, CUL5, CTSA, FAU, UGDH, CLIP2, PAWR, MTX2, HSPA8, GALE, MIX23, UCHL3, PRKAR2A, METAP2, ENO2, RAB10, RPL15, TUBAL3, BCLAF1, ETFB, SF3A3, SCYL2, HNRNPUL1, STK3, WRNIP1, MT2A, PSMA2, NDUFV1, COMMD9, MPRIP, SSB, ATP5PD, TUBB3, ALDH2, CAPG, CDKN1A, GPD1, STAC3, MARCKS, AP3D1, GAN, SMYD1, ATP5F1A, INTS3, ARF5, GPX1, TIMM44, SERPINB4, MRPS17, PPP1R12A, DDX60, POF1B, LAMB3, PEA15, ATG4B, LRP1, THUMPD1, CKAP5, SORD, GRHPR, KATNAL2, ECI2, TXNDC17, NAXE, ATP5PF, MCCC2, VCPIP1, TOMM7, DHX15, PSMD1, KYNU, PPP1R10, IPO7, BIN1, ATP5PB, PLOD3, GPKOW, XRN2, DNAJB11, SUCLG1, ACTN2, RNPS1, FUBP3, EEF1D, FNTA, RPS7, ACP1, MRPL38, VPS28, H1-4, VPS39, NDUFA2, EFTUD2, GMPS, BUB3, PPIF, PDCD5, PPP1CB, CRYAB, SAMHD1, SAMD9, ITGB4, RER1, PGLS, PPP2R5A, SYNCRIP, SUCLA2, NUDT2, RIGI, VPS26A, MYH2, IDH1, EHD1, ASPDH, PDXK, CDC42BPB, NLN, MAT2A, MYL6, MYOT, SHC1, STAU1, LAMC2, CCDC88C, IFI16, CNOT3, KRT6B, NOP2, ABI1, RPL22, NELFE, MYG1, TOMM22, ATP2A1, CTNND1, NUP205, ATL3, HOOK3, CDC37, OGN, CLIC4, DPT, ZYX, CPSF6, FARSB, NT5DC1, GTPBP4, PLCB3, PDCD4, CDK1, AGTRAP, SNRPD3, SDC1, CLTC, SUPT6H, PCNA, PREP, ASPN, TUBB, NIT2, ARPC5L, NUDC, FLII, ITGA6, FEN1, RGS10, HNRNPR, HK1, KIZ, NOP58, NSF, GART, ASNS, HSD17B10, SLC25A13, COPZ1, TRIP11, PHF5A, CAPN1, MYH8, BGN, IFIT1, ACTN3, SLC25A5, ASH2L, PRELP, SRL, OXSR1, IQGAP1, EEF1E1, PTPN23, CDH13, MDH1, SMCO2, NHLRC2, YAP1, GM2A, SH3BGRL2, TXNL1, NUCLEOLIN, TRIM28, CMYA5, TMEM167A, ACADVL, GRN, PRDX4, DNAH8, OAT, RAB2A, TPT1, DDX46, BPNT1, STRAP, TARDBP, HSP90AB1, EIF2AK4, PCCA, MYOM1, CNOT1, VAT1, TSN, ARHGDIB, CALU, MRPL39, MEAK7, ANK3, THOP1, TUBA8, DBI, COPS4, PARP1, COPS5, MYO6, TMSB10, ACLY, RPS3, EIF4A2, VDAC1, FKBP4, AHSA1, TCEA1, PPIC, GYG1, RACK1, LARS1, ACTN1, ASPSCR1, EPS8L2, RPL19, NNT, SHMT1, APOE, NAE1, ADSS1, MPZ, NEDD4, EEF1B2, GMPR, SF3B1, FGG, SRSF3, RAB1A, SMU1, DYNLT1, MRPS22, TRMT61A, CTNNA1, PARP14, PPA2, ASCC3, TMPO, TACSTD2, MYBBP1A, SNRPD2, SLC25A6, TARS1, BAX, AIMP1, MSN, STAT1, PSPC1, EXOC7, IMPDH2, EVPL, CPSF1, PTPA, RFC3, RPL24, APOBEC2, EIF3M, G3BP2, PRKCSH, XPNPEP1, ADRM1, UQCR11, SYNGR2, VPS29, RBM39, PPP1R14B, IPO9, LYPLA1, CLIC1, SF3B2, TOM1L2, CALR, USP15, NHERF1, DYNC1H1, HEXB, CCT3, SNRPF, SMARCC2, CCT4, PRKDC, MAN2A2, EIF3B, HPRT1, OSTF1, TTC1, LPL, RBM15, NUP54, NDUFAF2, DYNC1I2, TMED5, PPP1CA, GMPPB, USO1, EIF4G1, NEFL, YBX3, ACOX1, DCXR, PURA, SPTLC2, PELP1, SPTBN1, TYMP, PPP1R3A, IARS2, HK2, GNPDA1, CACYBP, PSMB6, YWHAQ, OPLAH, TBCB, ENO3, GAPDH, CTSC, PLCG1, MRPL44, MRPL28, NEFM, IRF6, TBC1D15, HMGB2, ISG15, RPS23, ENAH, ANXA7, PFN2, MAPKBP1, PGK2, NEB, PSMB5, ESYT1, TGM3, SMIM20, ATXN10, CTNNA2, YWHAB, MBP, EIF4A1, ASAP2, LDHA, SLC35B2, UBE2I, ABLIM1, SCFD1, RRS1, CDC42, SRSF2, TIMM9, AKR1A1, PICALM, DNM2, RPL10A, OGDH, MRPL10, EXOC5, TANC2, PC, UNC45A, DNAAF5, TNC, SND1, PPIB, MYO1B, EPS15, PTPN11, GLRX3, IL18, EIF3E, HS1BP3, SPRYD4, GFPT1, UBAP2, GALNT2, RFK, MMP2, SPTBN2, UBE2Z, HNRNPK, DYNC1LI1, POLR2B, SRP9, IMMT, SF3B5, SMC1A, APOBEC3G, YARS1, NXF1, NARS1, PRPSAP1, EPPK1, HSD17B4, CSTF1, NPLOC4, EMC1, TNFAIP8, COQ3, SRSF6, NUDCD2, CD9, SAFB2, LAMTOR5, LETM1, DBT, IFNGR2, MCM4, BCAS2, CAST, ERP44, SRP72, TMPRSS7, H3C15, NCAPG, SARNP, PPP4R1, DSG3, ACBD3, RNMT, ANKRD2, PPL, EFEMP1, PTMA, DBN1, DNAJA2, UBE2K, RPA1, USP10, ZNHIT2, ATP1A2, PRPF4, GMPPA, RABGAP1, STOML2, HDHD2, CBX3, IDE, APOO, CNPY2, CAVIN1, EIF4EBP2, FHL2, SEPHS1, UQCRQ, ALAD, CASQ2, HSPB1, LGALS3, DR1, MYO1D, RPL7A, EIF4H, CNN3, GALK1, HDLBP, CCT5, HUWE1, NUP62, MYH9, PGD, UBE2H, LGALSL, NIBAN3, MACROH2A1, BASP1, HIGD1A, LPP, NANS, PDCD10, GOT2, RTN4, MBD2, PLEKHA5, SSU72, COL1A1, PSMD5, TKT, GGH, BCKDHA, SEC23B, RAB7A, FERMT2, RPL4, PCCB, MYH7, GLOD4, COL3A1, SPRR1A, EBNA1BP2, FAHD1, CACNB1, CRKL, THRAP3, EIF4G2, EWSR1, CAPNS1, UBE2N, UBE2M, HSP90AA1, SBSN, AKR1C3, SNRPE, ECHS1, PAFAH1B3, RPA3, S100A9, UAP1, EIF2B1, RCC2, KLHL41, NENF, MACF1, PFDN2, HSPA5, SEC24B, ENO1, PSMD7, TIPRL, RSL1D1, CANX, DKC1, ACTR1A, S100A14, GSTK1, NASP, WDR36, TAF15, COMT, NAT10, CLINT1, HDGF, IDH3B, GPX3, SPRR1B, OGA, SUB1, PPIA, PSMB1, FIS1, PRP4K, TES, DMD, CDH1, LGALS7, ATP5F1B, ACAT2, CAD, NAPA, SELENOF, PEPD, NDRG1, S100A10, CRK, SCOC, CSNK2A1, NCCRP1, LRRC47, ANP32A, SDHA, HNRNPA0, GATM, REXO2, MAP2K3, ECHDC1, UBQLN2, SSR4, TSPAN14, COPB2, USP9X, CRTAP, SOHLH2, MCM3, GSDMD, ISOC1, PTPN6, NUDCD3, UPF1, DSTN, FGFBP1, AIP, PML, ADNP, DPYSL3, MCRIP1, NHP2, ATAD3A, RPS14, NPM3, CAMK2B, MYBL1, NUP93, SLC7A5, RECQL, UBE2L6, SNRPC, VPS25, AIMP2, PDIA3, SRM, LYPD3, LMNB2, ACTBL2, UBAP2L, ACADM, TPM2, COPS2, NADK2, MAD2L1, KHSRP, LMNB1, PPP1R7, AK2, HAT1, GOLGA2, HMGN3, CD59, UQCRC1, MYO1C, PARVA, NPEPPS, SRPRB, PKP3, NAGK, LTA4H, RAB21, GSR, CCAR1, SNX6, PTRH2, RPS4X, KPNA2, MATR3, GORASP2, ESRP1, PSMA6, LEMD2, BLVRB, GANAB, SNRNP200, HSPA4, RFC4, TPD52L2, HADHB, HNRNPA3, RPRD1B, DNPEP, UBA2, PDLIM1, MTHFD1L, SLC25A11, CASQ1, DNAJC2, ILF2, SUMF2, IGSF5, ERP29, HMGB3, TNPO3, COPA, PRMT5, PSMA4, SH3GLB1, SERPINB1, LRPPRC, CYC1, ABCF1, ESRP2, EXOC2, ATP5F1C, HNRNPH1, APEX1, TPP1, CRNKL1, PPP2R5E, GLO1, ALDH16A1, RPL23, CUL4B, HNRNPL, RAB5C, LDHB, BAIAP2, CHMP4B, CRABP1, OAS3, SCAMP1, DDB1, ELAVL1, ATP5PO, MYBPC1, RPL3, LONP1, OTUB1, PLOD2, UBE2L3, ADH5, PITRM1, TINAGL1, IFIT5, PRPF40A, ACAT1, TUBA1A, DDX42, UBE4B, TUBB4B, SERPINB3, KARS1, SRP19, KRTDAP, YWHAG, MYOM3, S100P, SNX4, DECR1, SVIL, APPL1, CELF1, SMC3, MYH3, ALDH4A1, VPS4B, DSP, PABPN1, COQ9, TCERG1, RIN1, ANP32E, PDHA1, GLUL, LUC7L2, PKN2, CCT2, SEC24A, DDX21, SF3A1, LMOD3, NME1, GNB1, HMGCS1, SDHB, PTGR1, RDX, ARPC2, NUCB1, COBLL1, ILK, NOC4L, TMED2, DYNLL1, HSBP1, CAPZA1, MRPL13, SFN, MCM2, DCPS, ZC3HAV1, PDLIM4, PRPSAP2, COX5A, S100A8, SCAMP3, RCC1, SNRPD1, SEC13, ZNF696, GFM1, SPTB, B2M, SORBS1, EFHD2, PCBP2, MYBPH, AP3B1, TPM1, AFAP1L2, EPS15L1, POLR2A, TBC1D4, HDAC2, AGK, RPS10, GNAI2, MCM6, HPX, SEC14L3, NDUFS8, TKFC, PURB, SLC1A5, EIF3F, TOMM70, HSPE1, OTUD7B, OAS1, PACSIN3, POLR1C, MPI, PMVK, MRPL37, NDUFA9, CYB5A, PDK4, RBX1, MYH1, COPB1, RPS8, CSDE1, TUBA4A, SACK1H, PSMC2, PLEC, PPP1R18, KPNA6, CYCS, HIP1R, FUBP1, RPS2, DAB2, FTSJ3, CLTA, P4HA2, FASTKD4, POLDIP2, PHF8, ISOC2, PSME3IP1, MAPRE2, ALDH18A1, ALDOA, ACOT7, CSTF3, P3H1, CD2AP, CSRP2, EIF5, DCTN1, WDR82, TNNC2, CSNK1A1, OSTC, NSFL1C, RPL18, SRSF9, TTLL12, MAPK1IP1L, BANF1, IFIH1, OAS2, CNDP2, TRIM21, CBR1, PLEKHG3, DSG1, SNX12, ENSA, CARS1, ZC3H4, DCTN4, RRM2, SPANXB1, MX1, CAT, SPTAN1, ZNF326, TLN2, PNN, NFU1, NUP35, LRRC59, IMPA1, AGO2, SLC25A3, FDXR, ACTR2, SMARCAD1, TNXB, NDUFA11, PSMA5, NUDT21, NOL3, SRSF1, RBM8A, HNRNPA2B1, BAG3, PAIP1, NIBAN2, FHL1, DCTN2, TRA2A, SYNE2, PTPRC, TIAL1, MYH11, DLD, TNNI2, ANXA1, LANCL2, RPS28, MSH6, OCIAD1, NCBP1, PELO, RCN3, SPATS2L, F2, PRXL2A, IFIT2, GBF1, RPL11, BICD1, CORO1B, BLOC1S2, PRDX1, MRPS35, IER3IP1, TNS4, LYPLA2, TPI1, PSMC6, DDX3Y, ATP1A1, OXCT1, UBA5, GSTM5, TIMM13, MVP, KATNB1, HCFC1, IVL, DYNC1LI2, DDI2, AK1, DLST, LGALS1, TTN, CKMT2, EIF1, KIF2A, SLC25A1, UFD1, DSC3, PRCC, HMGCL, U2AF2, CBX1, MTAP, RPL36, MYH14, MTPN, YWHAH, PTGES2, COL14A1, SELENBP1, SMARCC1, PLOD1, ARPC3, NDUFS1, GFUS, ARL6IP4, PSMA1, DUT, GON7, CDK2AP1, NOLC1, RBBP4, CTSZ, ETF1, MAPK14, MB, SEC22B, EHD4, LAMA4, SRRT, AP1S1, MON2, GSTO1, RPL5, SGTA, TWF2, RPLP1, LAMB2, COL6A3, HSPA9, PEF1, EIF3I, ARL6IP5, KPNB1, CA9, CFL2, GRWD1, GLRX, XPO1, FASN, PSAP, SSRP1, PDP1, AFDN, AKR1B1, MSH2, EIF2S2, FLNA, SLC26A4, PARP9, CCT7, BCAM, APRT, CPT2, UBA1, PRKAG1, GPD2, NDUFS6, NDRG2, H3C1, PSMC3, ARFGAP1, RAE1, G6PD, CLTB, TPM3, VAMP8, SNTA1, RPS29, ANXA4, EHD2, DENR, PPA1, XRCC6, STIP1, COX6B1, RPL27, SART1, SCRN1, SF3B6, RPL18A, DNAH17, S100A6, RPL29, FABP3, GCLM, RUVBL2, GBE1, ATIC, GNL3, FKBP9, USP14, PYGM, HNRNPH2, CSRP3, PSMB7, VDAC3, PFKP, DDOST, SNX3, DTX3L, NUP107, OGFR, PGM3, XPO5, SOD1, ASS1, TAGLN, SEC16A, RPS13, PGM5, HNRNPDL, FAM120A, PFKL, SEPTIN11, CAP1, BICD2, RPS11, SOWAHC, CSNK2A2, DIP2B, PCNP, AP1M1, PCYT1A, PSMB4, NUP43, SNU13, BTF3, UQCRC2, OBSCN, GSK3B, RPL27A, KRT18, MYO18A, EXOC8, CAND1, LTBP4, LMCD1, OGT, VPS37B, WASF1, TMOD4, HIBADH, CTSD, PCMT1, SRRM1, DHX9, ACAD8, ABCE1, FIP1L1, APP, CUTA, COL12A1, PPP6R3, KLHL40, FABP4, EIF6, MRPS18C, AP2M1, UQCRB, ARHGAP1, RAP1GDS1, ATP5MK, TLN1, HNRNPD, PSMD2, ANXA5, NDUFS2, SSBP1, TAF10, GOLGA5, HNRNPH3, POSTN, UGGT1, SCP2, SERPINB5, ATXN2L, WASF2, AATF, CDA, COPE, CYB5R1, TUFM, PDAP1, PDLIM3, PSMD12, CCDC22, TACC2, ELOC, FKBP10, MRPL4, YARS2, CAPN2, BCAR1, SERPINB13, PPIG, VPS35, PDLIM7, NDUFS3, LASP1, MYL9, ARCN1, SNW1, NID2, DST, WDR12, RPS15A, POFUT1, PPT1, RRM1, OSGEP, UBXN1, CBFB, SRI, LGALS3BP, ITGAV, CEBPB, IDH3G, GLRX5, GID8, PABPC1, TCOF1, CWC15, YKT6, CAND2, ATP2A3, GMPR2, FTO, PPP1R13L, NNMT, HNRNPAB, VBP1, KIF5B, PSMD11, AGL, SEPTIN7, DSG2, SH3BGRL3, DRG1, VCL, PSMD13, HADH, CNBP, ETHE1, TRIM25, NACA, PAICS, TSFM, DDX27, LAMP1, FBN1, WARS1, TXNDC5, DPP3, MPST, PDHB, CTTN, F11R, ROMO1, CRIP1, RELA, CALD1, FN1, TMEM109, RPL6, PDK1, COPS3, KHDRBS1, TIGAR, GNAS, IFI35, PCBP1, GDI1, PYM1, EEF2, ITPA, AQP1, HNRNPM, PPP4C, ALYREF, COPS7A, HNRNPU, CASP6, TIMM10, RNH1, WDR1, EIF4E, EIF2S1, PAPSS1, ARF6, PLPBP, TALDO1, ECH1, IPO5, CSTB, SERPINH1, SRRM2, PXN, RO60, GTF2A1, ZPR1, QDPR, RPL10, RBM10, TCP1, CRABP2, PPP2R1A, EIF4A3, RPS25, CCT8, PKP2, GNG12, MYLK, NT5C3A, BABAM2, CMPK1, IDH3A, ZNF622, CRTAC1, FERMT1, FHL3, S100A2, PSMD10, TXLNA, PGK1, NTMT1, YWHAZ, IGF2BP3, ANXA3, RPS24, BLMH, DPYSL2, MRPL41, RPL38, STX7, EZR, STAT2, HSPG2, TAGLN2, ACIN1, TRIP6, RPS19, CTNNB1, STAM, LARP4B, NMT1, DNAJC8, EGFR, EIF5B, PPP2R2A, IPO4, PDIA6, MYOG, SON, ADA, SULT1C2, PGM2, RAD23A, RPS15, BLVRA, ZNF577, HSPD1, ACTN4, FKBP3, MYD88, WDFY4, ZCCHC8, SNF8, CTPS1, NUCB2, AHNAK2, EIF2B2, RPL12, AARS1, TJP1, RANBP3, PYGB, CKAP4, LAMA2, DNAJB1, NCKAP1, RTRAF, VCP, GOT1, EIF2AK2, RAB18, HSPA2, CRYZ, RPS20, VPS53, DSE, IDH2, GTF2I, PRDX2, FUCA1, DDX17, APEH, GDI2, PRPF8, MMS19, VPS33A, PYCARD, SRP68, ARPC1B, MGST3, CUL4A, MYDGF, RPL8, ARPC5, CS, HMGA2
